Paper: PMC4818367
Source: Rummagene, which extracts columns of genes from supplementary tables. Genes are given as human symbols even where the study used another organism, and not in the table's order.

Column: IJBMS-19-187.nxml--Symbol
Caption: and DNAJC5B were up-regulated in all three studied tumor cell line (Figure 2 and **Table 3**)  Gene expression of HSP40 family member following OCT4B1 suppression in tumor cell linesDNAJA1DNAJA2DNAJA3DNAJA4DNAJC21DNAJB1DNAJB11DNAJB12DNAJB13DNAJB14DNAJB2DNAJB5DNAJB6DNAJB7DNAJB8DNAJB9DNAJC1DNAJC10DNAJC11DNAJC12DNAJC13DNAJC14DNAJC15DNAJC16DNAJC17DNAJC18DNAJC19DNAJC3DNAJC4DNAJC5DNAJC5BDNAJC5GDNAJC6DNAJC7DNAJC8DNAJC9SERPINH1
Genes (37): DNAJA1 DNAJA2 DNAJA3 DNAJA4 DNAJB1 DNAJB11 DNAJB12 DNAJB13 DNAJB14 DNAJB2 DNAJB5 DNAJB6 DNAJB7 DNAJB8 DNAJB9 DNAJC1 DNAJC10 DNAJC11 DNAJC12 DNAJC13 DNAJC14 DNAJC15 DNAJC16 DNAJC17 DNAJC18 DNAJC19 DNAJC21 DNAJC3 DNAJC4 DNAJC5 DNAJC5B DNAJC5G DNAJC6 DNAJC7 DNAJC8 DNAJC9 SERPINH1
